Paper: PMC7556313
Source: Rummagene, which extracts columns of genes from supplementary tables. Genes are given as human symbols even where the study used another organism, and not in the table's order.

Column: PHY2-8-e14575-s001.docx-0-Gene_Name
Caption: RING‐finger protein 1 (MuRF1). All primer sequences are provided in the supplementary table (Table **S1**)  Table S1  Click here for additional data file
Genes (15): ATF4, ATG3, ATG5, ATG7, GADD45A, GAPDH, HMBS, MAP1LC3B, NRF1, SLC27A1, SLC27A4, SREBF1, TP53, UCP2, ULK1
